Paper: PMC6955597
Source: Rummagene, which extracts columns of genes from supplementary tables. Genes are given as human symbols even where the study used another organism, and not in the table's order.

Column: jir-13-15.nxml--Antigen
Caption: of peritumorous inflammation according to the Klintrup-Mäkinen score and the expression of MMR proteins (**Table 8**)  Mismatch Repair Protein Expression in Regard to Klintrup-Makinen Grade of Peritumorous InflammationMean IHC Score [95% CI]MSH2MSH6PMS2MLH1
Genes (5): CD44, MSH2, MSH6, PMS2, MLH1
